Paper: PMC12709802
Source: Rummagene, which extracts columns of genes from supplementary tables. Genes are given as human symbols even where the study used another organism, and not in the table's order.

Column: 12974_2025_3621_MOESM10_ESM.xlsx-Figure_3-all_proteins
Genes (57): GDF15, IL17A, CXCL13, MMP3, MMP9, IFNG, RBP4, CD40, CCL17, CXCL16, IGFBP6, IL4, IL15, CD160, IL1RN, IGFBP5, C5, CX3CL1, TNF, IGFBP3, TNFSF13B, CXCL10, CCL19, VEGFA, CRP, PCSK9, CCL5, CXCL1, IL22, SCO2, DLK1, IL11, IL2, CCL3, IL3, LIF, IL7, CCL21, CCL20, MMP2, IL27, HGF, EGF, IL10, CXCL2, CXCL9, CD14, IL13, IL5, HAVCR1, IGFBP1, ICAM1, CCL22, CXCL11, IL6, CCL2, CCL11
